Paper: PMC9348776
Source: Rummagene, which extracts columns of genes from supplementary tables. Genes are given as human symbols even where the study used another organism, and not in the table's order.

Column: keab911_supplementary_data.docx-2-Gene
Caption: from Andalusia (southern Spain) as described elsewhere [14]. Recruiting criteria are available in the **Supplementary Materials**  Click here for additional data file
Genes (30): ADRB3, GBP1, CNR1, SERPINA1, PCLO, TAAR1, FKBP5, GABRB3, DRD4, ADRA1A, GCH1, TXNRD1, MYT1L, CREB1, DRD3, APOE, CRHR1, SNAP25, SOD2, MAOA, HTR2A, SLC6A4, P2RX7, SCN9A, ADRB2, NOS3, TACR1, COMT, MTHFR, GPX1
